Paper: PMC3461332
Source: Rummagene, which extracts columns of genes from supplementary tables. Genes are given as human symbols even where the study used another organism, and not in the table's order.

Column: v1.xml-Table_2-Gene
Genes (13): LOXHD1, OTOF, CHD7, GJB2, MYH9, TMC1, MYO7A, CDH23, COCH, SLC26A4, TMPRSS3, POU3F4, KCNQ1
